Paper: PMC11647999
Source: Rummagene, which extracts columns of genes from supplementary tables. Genes are given as human symbols even where the study used another organism, and not in the table's order.

Column: IID3-12-e70059.nxml-Table_2-name
Genes (9): ATF3, FADS2, HAMP, HERPUD1, HSPB1, SCD, SLC2A1, VEGFA, XBP1
